Paper: PMC9606671
Gene lists read by software from the paper's tables and supplementary files (Rummagene). Names were converted to human gene symbols, whatever the organism studied; row order is not kept.

Column: fphar-13-1001018.nxml--Gene_Names
Caption: can interact with the 26 key proteins involved in inflammatory diseases analyzed by STRING (**Table 2**)  Proteins Interacting with Ingredients in LicoriceIL1βCD274CRPKITHSP90AA1CCR2STAT3ALOX5SRCICAM1NR3C1TLR9FPR1CCR5SELLMAPK1Jak3MAPK14MPONOS2PTGS2LCKPLA2G1BABL1mTORPPARG
Genes (23): ABL1, ALOX5, CCR2, CCR5, CD274, CRP, FPR1, HSP90AA1, ICAM1, KIT, LCK, MAPK1, MAPK14, MPO, NOS2, NR3C1, PLA2G1B, PPARG, PTGS2, SELL, SRC, STAT3, TLR9
